Paper: PMC7339130
Gene lists read by software from the paper's tables and supplementary files (Rummagene). Names were converted to human gene symbols, whatever the organism studied; row order is not kept.

Column: fcell-08-00535.nxml--Compound
Caption: investigate the effect of these compounds on two distinct regions of the lipid bilayer. **Table 4**  Parameters that characterize the thermotropic behavior of DPPC in the presence of 1,3-thiazine, 1,2,3,4-dithiadiazole, and thiohydrazide derivatives in liposome suspension at different lipid:compound (L:C) molar ratiosC1C2C3C4C5C6C7C8
Genes (6): C2 C3 C4A C5 C6 C7
